Source: Rummagene, which extracts columns of genes from supplementary tables. Genes are given as human symbols even where the study used another organism, and not in the table's order.

Genes (5): MYH2 MYH6 TUBB3 MYH4 HTT
Column: elife-42988-fig6-data1.xlsx-Fig6-_Supplement_3-Fig6-_Supplement_3D
Caption: Mutant Huntingtin- mediated CBP degradation

Paper: PMC6529219
